Paper: PMC12211354
Source: Rummagene, which extracts columns of genes from supplementary tables. Genes are given as human symbols even where the study used another organism, and not in the table's order.

Column: 12915_2025_2224_MOESM4_ESM.xlsx-Sheet3-Sheet3_The_list_of_ASD-related_genes_in_human
Genes (2480): AATF ABCA1 ABCA10 ABCA13 ABCA7 ABCB11 ABCB9 ABCC1 ABCC4 ABCC6 ABCC8 ABCG2 ABCG4 ABHD11 ABHD12 ABHD2 ABHD3 ABHD4 ABL1 ABLIM2 ABTB1 ACAA2 ACACA ACE ACER1 ACHE ACKR3 ACLY ACO1 ACOXL ACP6 ACSL5 ACSS1 ACTR1A ACTR1B ACTR3C ACY3 ADA ADAM12 ADAM22 ADAM23 ADAMTS12 ADAMTS17 ADAMTS18 ADAMTS2 ADAMTSL1 ADAP1 ADARB1 ADARB2 ADCY2 ADCY3 ADCY5 ADCY9 ADCYAP1 ADGRG1 ADIRF ADM ADM2 ADNP ADORA1 ADSL ADSS2 AEBP1 AEN AFF1 AFF2 AFF4 AFG3L2 AGAP1 AGAP2 AGK AGMO AGO1 AGO3 AGO4 AHCYL2 AHDC1 AHI1 AHNAK AHRR AK3 AK4 AKAP12 AKAP13 AKAP4 AKAP6 AKAP9 AKR1C3 ALDH18A1 ALDH1A3 ALDH1L1 ALDH4A1 ALDH5A1 ALDOA ALK ALKBH5 ALOX12B ALOX15 ALPK1 AMPD1 AMZ1 ANAPC1 ANAPC15 ANAPC5 ANAPC7 ANGPTL4 ANK1 ANK2 ANK3 ANKFN1 ANKRD11 ANKRD13B ANKRD29 ANKS1A ANKS1B ANKS6 ANO6 ANTXR2 ANTXRL ANXA1 ANXA2 ANXA6 AP2A2 AP3B2 AP5B1 APBA2 APBB1 APH1A APLNR APOC1 APOE AQP12A AQP12B AQP4 AQR ARB2A ARFGAP2 ARFGEF2 ARHGAP10 ARHGAP15 ARHGAP18 ARHGAP32 ARHGAP42 ARHGAP44 ARHGAP5 ARHGAP6 ARHGEF10 ARHGEF2 ARHGEF26 ARHGEF3 ARHGEF4 ARHGEF5 ARHGEF7 ARHGEF9 ARID1B ARID3A ARID5B ARIH2 ARL6 ARMC8 ARMCX5 ARNT2 ARRDC3 ARSA ARSB ASAP2 ASAP3 ASB13 ASB14 ASH1L ASH2L ASIC2 ASPHD1 ASPM ASTN2 ASXL3 ATAD5 ATF6B ATG16L1 ATG2B ATG4D ATG7 ATL1 ATOH8 ATP10A ATP11A ATP1A1 ATP1B1 ATP2B1 ATP2B2 ATP2B4 ATP5F1A ATP5F1B ATP5F1D ATP6V0A2 ATP6V0D1 ATP6V0E1 ATP6V1A ATP6V1C1 ATP6V1E1 ATP8A1 ATP8A2 ATPAF2 ATR ATRN ATRNL1 ATRX ATXN7 AUTS2 AVPR1A AZGP1 BACE1 BACE2 BACH1 BAG3 BAIAP2 BANP BAZ1A BAZ1B BAZ2B BBOF1 BBS5 BBS7 BCAS3 BCCIP BCL11A BCL2 BCL6 BCL7B BCL9 BCLAF1 BCOR BCORL1 BDH1 BDNF BECN1 BEX5 BICDL1 BIRC3 BIRC6 BLMH BLVRA BMERB1 BMP2K BNC2 BNIP2 BOK BPNT2 BRCA2 BRD4 BRF1 BRPF1 BRSK1 BRSK2 BSCL2 BST1 BST2 BTAF1 BTF3L4 BTG1 BTG3 BTN3A2 BTN3A3 BTRC BUD23 C11orf21 C15orf62 C16orf46 C16orf54 C17orf78 C1QA C1QB C1QC C1QL1 C1R C1S C1orf198 C2 C2CD4A C2CD5 C3orf80 C4B C4orf50 C5AR1 C6orf118 C6orf136 C9 CA12 CABP1 CACHD1 CACNA1A CACNA1B CACNA1C CACNA1D CACNA1E CACNA1G CACNA1H CACNA1I CACNA2D2 CACNA2D3 CACNB1 CACNB2 CACNG2 CADM1 CADM2 CADPS CADPS2 CALD1 CALM2 CALN1 CAMK2G CAMK4 CAMTA1 CAND2 CANX CAPN12 CAPN2 CAPS2 CARD14 CARD6 CARHSP1 CARNS1 CASK CASP4 CASP8 CASZ1 CBFA2T3 CBFB CBLN2 CBLN4 CC2D1A CCDC136 CCDC18 CCDC184 CCDC25 CCDC33 CCDC50 CCDC7 CCDC88C CCHCR1 CCL26 CCNG1 CCNY CCPG1 CCR3 CCSER1 CD14 CD276 CD33 CD34 CD38 CD40 CD44 CD58 CD59 CD63 CD74 CD81 CD8A CD99 CD99L2 CDC42BPB CDCP1 CDH10 CDH13 CDH22 CDH23 CDH4 CDH9 CDIPT CDK13 CDK14 CDK5R1 CDKL5 CDKN1A CEBPB CEBPD CECR2 CELF4 CELF6 CELSR1 CEP135 CEP19 CEP20 CEP41 CERCAM CFLAR CGNL1 CHAF1A CHAMP1 CHD1 CHD1L CHD2 CHD3 CHD7 CHD8 CHGA CHGB CHI3L1 CHI3L2 CHIC1 CHKB CHLSN CHMP1A CHPT1 CHRDL1 CHRM1 CHRM3 CHRM5 CHRNA7 CHRNB3 CHST11 CHSY1 CIC CIDEA CIMAP1B CIRBP CITED2 CLASP1 CLASP2 CLCN3 CLCN4 CLDN10 CLDN3 CLDN4 CLDN5 CLEC2L CLIC1 CLIP2 CLIP3 CLN5 CLN8 CLPB CLU CMIP CMPK2 CMTM7 CMTR1 CNDP2 CNGB3 CNN3 CNOT3 CNOT4 CNR2 CNTN3 CNTN4 CNTN6 CNTNAP1 CNTNAP2 CNTNAP3 CNTNAP4 CNTNAP5 COBL COCH COL25A1 COL28A1 COL4A1 COLGALT1 COPG1 COPS7A CORO2A CORO6 CORO7 COX7A1 CPA1 CPA2 CPEB3 CPLX1 CPLX2 CPNE3 CPPED1 CPSF3 CPT1B CPVL CPZ CREBBP CRH CRKL CRLF3 CROCC CRTAC1 CRTC1 CRYGD CRYM CSDE1 CSMD1 CSMD2 CSTB CSTPP1 CTNNA1 CTNNA2 CTNNA3 CTNNB1 CTNND2 CTSC CTSZ CTTNBP2 CTXN3 CUL3 CUL4A CUL7 CUTA CUX1 CUX2 CXCL16 CXCR3 CXXC4 CYFIP1 CYP4F3 CYRIB DAB2 DAGLA DCAF8 DCLK1 DCST1 DCTN1 DCTN2 DCTN6 DCUN1D2 DCUN1D4 DDAH1 DDAH2 DDB1 DDC DDHD2 DDIT4 DDIT4L DDR1 DDR2 DDX1 DDX3X DDX52 DEAF1 DECR2 DENND1C DENND2B DENND6B DEPDC5 DEPP1 DERL1 DFFA DGKG DGKI DHCR24 DHCR7 DHPS DHRS11 DHRS3 DHRS9 DHX34 DHX57 DIAPH3 DIP2A DIP2B DIP2C DIRAS1 DIRAS2 DIS3L2 DISC1 DIXDC1 DLAT DLG1 DLG2 DLG4 DLGAP1 DLGAP2 DLL1 DLX1 DLX2 DMD DMPK DMWD DMXL2 DNAAF8 DNAH10 DNAH17 DNAH2 DNAH3 DNAI1 DNAJB1 DNAJB6 DNAJC1 DNAJC18 DNAJC3 DNAJC30 DNALI1 DNER DNM1L DNMT3A DNPEP DOC2A DOCK2 DOCK3 DOCK4 DOCK6 DOCK7 DOCK8 DOCK9 DOK7 DOP1B DPP10 DPP3 DPP4 DPP6 DPP8 DPYD DPYSL2 DPYSL3 DRC3 DRD3 DRG2 DSC2 DSCAM DSCAML1 DSE DST DTD1 DTHD1 DTNA DTX3L DUOXA1 DUSP14 DUSP15 DUSP22 DYNC1H1 DYNC2I1 DYNLT2B DYNLT5 DYRK1A DYRK3 DYSF DZIP1L EBF3 EBNA1BP2 EDA EDN3 EEF2K EEFSEC EFCAB5 EFHC2 EFNA2 EFNB1 EFR3A EFR3B EGFL8 EGFLAM EGFR EGR3 EHD4 EHMT1 EIF2D EIF3G EIF3K EIF4E EIF4E3 EIF4EBP1 EIF4H EIF5A2 ELAPOR2 ELAVL2 ELAVL3 ELK1 ELK3 ELN ELP4 EMC4 EMD EMILIN1 EMILIN3 EMP3 EMSY EMX2 EN2 ENAH ENO2 ENOX1 ENTREP1 ENTREP2 ENY2 EP300 EP400 EPB41L3 EPB41L4B EPHB2 EPHX1 EPPK1 EPS15 EPS8 ERBIN ERC1 ERCC1 ERG ERLEC1 ERLIN1 ERP44 ESR1 ESRRB ESRRG ETFB ETS1 ETV6 EVC2 EVPLL EXOC3 EXT1 EXT2 EXTL1 EXTL2 EYA2 EZR FAAH FAAP20 FAF1 FAH FAM107A FAM110B FAM131B FAM133A FAM161A FAM171A2 FAM20C FAM216A FAM219A FAM234B FAM78B FAM81A FAN1 FANCC FAR2 FARSA FARSB FAS FAT1 FAT3 FBLN2 FBLN7 FBN1 FBXL18 FBXL2 FBXO10 FBXO25 FBXO30 FBXO33 FBXO34 FBXO45 FBXO8 FBXO9 FBXW11 FCGR2A FCHSD2 FCRL6 FERMT2 FERMT3 FEZF2 FGD4 FGF12 FGF14 FGF2 FGF9 FGFRL1 FH FHIT FHL1 FHL2 FHOD1 FHOD3 FIBP FIMP1 FIS1 FKBP10 FKBP14 FKBP5 FKBP6 FLI1 FLII FLNA FLNC FLOT2 FMNL2 FMO5 FMR1 FNBP1L FNDC3A FNDC3B FOCAD FOXG1 FOXJ1 FOXP1 FOXP2 FPR1 FREM1 FRG1 FRK FRMD3 FRMD5 FRMPD4 FST FSTL4 FSTL5 FTL FTSJ1 FUT7 FYRD1 FZD1 FZD3 FZD9 G3BP2 GABRA1 GABRA4 GABRA5 GABRB1 GABRB2 GABRB3 GABRD GABRE GABRG3 GAD1 GAD2 GADD45B GADD45G GALM GALNT14 GALNT6 GARNL3 GAS2 GAS7 GATA5 GBP1 GBP2 GCNT2 GCOM1 GDA GDNF GDPD1 GDPD3 GEM GEMIN4 GFAP GFRA2 GGNBP2 GHRL GID4 GIGYF1 GIGYF2 GJA5 GJA8 GLCE GLDC GLI3 GLIS3 GLMN GLO1 GLRA2 GLS2 GMDS GMPR2 GNA12 GNA13 GNAI3 GNAS GNB1 GNB1L GNB4 GNB5 GNG12 GNG5 GNG7 GNPTG GOLGA6L2 GOLGA6L7 GOLGA8F GOLGA8G GOLGA8M GOLM1 GOT1 GPC3 GPCPD1 GPHRB GPIHBP1 GPLD1 GPNMB GPR12 GPR137B GPR155 GPR158 GPR35 GPR61 GPR85 GPRASP2 GPSM1 GRB10 GRB2 GRHL1 GRIA1 GRIA2 GRID2 GRIK2 GRIK4 GRIK5 GRIN2A GRIN2B GRK5 GRK6 GRM7 GRPR GSDMD GSDME GTF2IRD1 GTF3C1 GTF3C6 GUCA1B GUCY1A2 GYPC GYS1 GZMB H1-2 H2AC11 H2BC18 H2BC21 H2BC5 H3C7 HACL1 HAMP HAP1 HAPLN4 HAVCR2 HCLS1 HCN1 HCN2 HCN4 HDAC1 HDAC10 HDAC4 HDAC8 HDLBP HEATR5B HEBP2 HECTD4 HECW1 HELZ2 HENMT1 HEPACAM HERC2 HERC3 HERC4 HERC5 HEY2 HFM1 HGF HHAT HIF1A HILPDA HIPK2 HIRIP3 HIVEP3 HLA-A HLA-B HLA-DRB1 HLA-G HMCN1 HMGB1 HMOX1 HNF1B HNF4A HNRNPH2 HNRNPU HORMAD2 HOXA1 HOXB1 HOXD1 HPF1 HR HRAS HS3ST5 HSD3B7 HSF2BP HSPA1A HSPA1B HSPB1 HSPB8 HSPD1 HTR2A HTR3B HTR7 HUWE1 HYLS1 ICA1 ID3 IDH1 IDH3A IDH3B IER3 IFFO1 IFI16 IFI6 IFIH1 IFITM1 IFITM2 IFITM3 IFNA14 IFNAR1 IFNG IFRD1 IFT140 IFT52 IFT54 IFT81 IGDCC4 IGFBP5 IGFBP7 IGHMBP2 IGSF6 IKBIP IL17RB IL17REL IL1RAPL1 IL33 IL6 IL6ST ILF2 IMMP2L INA INAVA ING5 INIP INO80E INPP5F INPP5J INTU IPCEF1 IPO7 IQCE IQCH IQGAP2 IQGAP3 IQSEC1 IQSEC2 IQSEC3 IRAK2 IRF2BPL IRF7 IRGQ ISY1 ITFG1 ITGA2B ITGA4 ITGAV ITGB1 ITGB2 ITGB3 ITGB5 ITIH5 ITM2A ITPK1 ITPKB ITPR1 ITPRIP ITSN1 JAK1 JAKMIP1 JAKMIP2 JAKMIP3 JARID2 JCAD JMJD1C JSRP1 JUN KALRN KANK1 KAT2B KAT6A KATNAL2 KATNB1 KBTBD4 KCNA1 KCNA2 KCNAB1 KCNAB3 KCNC1 KCND3 KCNE4 KCNH6 KCNH8 KCNIP1 KCNIP4 KCNJ10 KCNJ11 KCNJ15 KCNJ2 KCNK13 KCNK7 KCNMA1 KCNMB2 KCNN3 KCNQ1 KCNQ3 KCNS1 KCNS3 KCTD13 KCTD6 KCTD7 KDM1B KDM4B KDM5B KDM6B KIAA0232 KIAA1217 KIAA1586 KIF13B KIF17 KIF1A KIF22 KIF26B KIF5C KIFAP3 KIFC1 KIRREL3 KLB KLF13 KLF5 KLF6 KLHDC10 KLHDC2 KLHDC3 KLHDC7B KLHDC8B KLHL21 KLHL3 KLHL41 KLRD1 KMT2A KMT2C KMT2E KMT5B KRT78 LACTB LAMA1 LAMB1 LAMC3 LANCL1 LANCL2 LAPTM5 LARP4B LARP6 LAT2 LCMT1 LCP1 LDLRAD3 LEP LEPR LGALS3 LGI3 LHFPL1 LHFPL2 LHX1 LHX2 LHX6 LIFR LIMD1 LIMK1 LIMK2 LIMS1 LIN54 LINGO1 LINGO3 LLGL1 LMBRD1 LMF1 LMF2 LNP1 LONRF3 LPCAT4 LPIN1 LPP LRBA LRFN5 LRP1 LRP2 LRP4 LRP5 LRP8 LRRC1 LRRC4 LRRC8B LRRC8C LRRC8D LRRTM4 LSM2 LTBR LTN1 LY96 LYN LYNX1 LYPD1 LYRM4 LZTR1 LZTS2 MACF1 MACROD2 MAD1L1 MADD MAGEE1 MAGEL2 MAML2 MAML3 MANBA MAOA MAOB MAP2K3 MAP3K19 MAP3K20 MAP4K2 MAP6D1 MAP7 MAP7D3 MAPK1 MAPK11 MAPK12 MAPK3 MAPK8IP2 MAPK8IP3 MAPK9 MAPKAPK2 MAPKAPK3 MAPKBP1 MARCHF3 MARF1 MAT2B MATR3 MAZ MBD4 MBD5 MBOAT7 MBTPS2 MCF2L MCL1 MCPH1 MCRS1 MCTP2 MDFIC MDGA2 MDH1 MDK ME1 ME3 MECP2 MED12 MED12L MED13 MED13L MED27 MED9 MEF2C MEGF10 MEGF11 MEGF6 MEIS1 MEIS2 MELTF MERTK MET METTL22 METTL26 METTL27 METTL9 MFN1 MFRP MFSD6 MGAM MGARP MGMT MGST1 MIB1 MIB2 MICOS13 MID1 MIEF2 MIGA1 MIOX MKNK2 MKRN3 MKX MLANA MLC1 MLPH MLXIPL MMEL1 MOB1A MOB1B MON2 MORN1 MOSMO MOV10 MOV10L1 MPPED2 MPV17L MPZL1 MR1 MRAP2 MRM1 MRPL1 MRPL2 MRPL37 MRPS30 MRPS9 MRTFB MSI2 MSLN MSN MSRA MSX1 MT2A MTHFR MTMR10 MTMR11 MTMR2 MTMR7 MTOR MTSS1 MUC12 MUC4 MVP MXD1 MXD3 MYB MYBPC1 MYCL MYG1 MYH11 MYH7B MYO15A MYO16 MYO18A MYO19 MYO1A MYO1B MYO1D MYO1E MYO3B MYO5A MYO5C MYO9B MYOZ3 MYT1L N4BP3 NAA15 NAALADL2 NABP1 NABP2 NACC1 NADK2 NAGPA NAP1L5 NAPA NAPG NARS1 NAV2 NAV3 NBAS NBEA NBPF10 NBPF11 NCALD NCAPH2 NCBP2 NCBP2AS2 NCKAP1 NCOR1 NCOR2 NDE1 NDN NDRG3 NDRG4 NDUFA10 NDUFAF5 NDUFS1 NDUFS3 NDUFV1 NEBL NECAB1 NECAP2 NECTIN1 NECTIN2 NEFH NEGR1 NEIL2 NEK1 NEK6 NELL1 NEMP2 NET1 NETO1 NEURL1B NEUROD6 NEXMIF NEXN NF1 NFE2L3 NFIA NFIB NFIC NFIL3 NFKB1 NFKB2 NFKBIZ NFU1 NGEF NHERF2 NIBAN1 NIBAN2 NIF3L1 NINL NIPA1 NIPA2 NIPBL NKD2 NLGN1 NLGN2 NLGN3 NLGN4X NLK NME5 NMNAT2 NMRAL1 NMU NOC2L NOL9 NOMO1 NOMO3 NOS1 NOS2 NOTCH3 NOVA1 NPAP1 NPAS2 NPAS3 NPHP4 NPIPA5 NPLOC4 NPPA NQO1 NR1D1 NR2E1 NR2F1 NR3C2 NR4A2 NRN1 NRROS NRXN1 NRXN2 NRXN3 NSD1 NSF NSG1 NSMCE3 NSUN5 NSUN7 NT5C2 NT5DC1 NT5M NTAN1 NTHL1 NTM NTN1 NTN4 NTNG1 NTRK3 NTSR2 NUAK1 NUDCD2 NUDT2 NUFIP2 NUP133 NUP210 NUPR1 NXN NXPH1 NXPH3 OBSCN OCA2 OCIAD1 ODC1 OGDHL OLA1 OLR1 OMG OPCML OPHN1 OPN3 OPTN OR5V1 ORC2 ORC3 OSBP OSBPL5 OSMR OTUB1 OTUD7A OXA1L OXCT1 OXR1 OXTR P2RX3 P2RX5 P3H2 P4HA1 P4HA2 PABPC4 PACRG PACS1 PACSIN1 PACSIN2 PADI3 PAFAH1B2 PAGR1 PAH PAK1 PAK2 PALLD PALM PAM PANX2 PAPOLA PAPOLG PAPSS1 PARD3 PARD3B PARD6A PARM1 PARN PARP12 PARVG PATJ PAX5 PAX6 PBX1 PBXIP1 PCBD1 PCDH10 PCDH11X PCDH15 PCDH19 PCDHA1 PCDHA11 PCDHA13 PCDHA2 PCDHA4 PCDHA5 PCDHA7 PCDHA8 PCDHA9 PCLO PCM1 PCMT1 PCNT PCOLCE PCOLCE2 PCP4 PCSK1 PCSK2 PCSK6 PCYT1A PDCD1 PDE10A PDE1C PDE4B PDE4D PDE4DIP PDE6B PDE7B PDGFC PDHB PDIA2 PDK2 PDLIM2 PDLIM3 PDLIM5 PDP1 PDXDC1 PDYN PDZD9 PEA15 PEBP4 PELI3 PEMT PER1 PER2 PERP PES1 PEX11B PEX14 PEX5L PFDN6 PFKP PFN2 PGLYRP2 PGP PHACTR1 PHF11 PHF2 PHF21A PHF21B PHF3 PHIP PHLDA1 PHRF1 PIAS1 PIAS2 PICK1 PID1 PIGW PIGX PIGZ PIK3CA PIK3CB PIK3CD PIK3R1 PIR PITPNA PITRM1 PJA2 PKD1 PKNOX1 PKNOX2 PLAAT4 PLAC1 PLAUR PLB1 PLBD2 PLCB1 PLCB3 PLCD4 PLCE1 PLCH2 PLCXD3 PLEKHA4 PLEKHB1 PLEKHB2 PLEKHG5 PLIN2 PLOD1 PLOD2 PLOD3 PLSCR1 PLSCR4 PLTP PLXDC1 PLXDC2 PLXNA4 PLXNB1 PLXNB2 PLXNC1 PMF1 PMP22 PMPCA PMS2 PNKD PNMA3 PNP PNPLA7 PNRC2 POGZ POLA2 POLDIP3 POLR1A POLR3E POMGNT1 POP7 POPDC3 POR POU5F2 POU6F1 POU6F2 PPIA PPIP5K2 PPL PPM1D PPME1 PPP1R14B PPP1R18 PPP1R3B PPP1R3C PPP1R9A PPP2R1A PPP2R1B PPP2R2C PPP2R5B PPP2R5C PPP2R5D PPP3CA PPP4C PPP6R2 PRDM16 PRDM2 PREB PREP PREPL PRH1 PRICKLE2 PRKAB2 PRKAR1A PRKAR1B PRKCA PRKCB PRKCE PRKCG PRKCZ PRKD1 PRKDC PRKG1 PRKN PRLR PRMT8 PRODH PROS1 PRPF19 PRPF39 PRPS1 PRRT1 PRRT2 PRRX1 PRUNE2 PSD4 PSMA5 PSMB8 PSMD7 PSME3IP1 PSMG1 PSMG3 PTBP1 PTBP2 PTBP3 PTCHD1 PTEN PTGER4 PTGIS PTGS2 PTH2R PTK2 PTK2B PTK7 PTPN11 PTPN13 PTPN14 PTPRB PTPRD PTPRE PTPRG PTPRJ PTPRN2 PTPRO PTPRS PTPRT PTPRZ1 PTTG1IP PUM1 PVALB PXDN PXN PYCR1 PYHIN1 QARS1 QPRT QRICH1 QSOX1 QSOX2 QTMAN R3HDM2 RAB11FIP3 RAB11FIP4 RAB11FIP5 RAB13 RAB27A RAB29 RAB2A RAB31 RAB37 RAB38 RAB39A RAB39B RAB3GAP2 RAB3IL1 RAB8B RABEPK RAD21L1 RADIL RAI1 RALGAPB RALGDS RAMP1 RANBP17 RAP1A RAPGEF4 RASA3 RASD1 RASGEF1A RASGRF1 RASSF4 RASSF5 RASSF8 RAVER2 RB1CC1 RBFOX1 RBM12B RBM14 RBM19 RCAN2 RCOR3 RDH10 RELA RELL2 RELN RERE RETREG2 REX1BD RFC2 RFLNA RFLNB RFX3 RGL2 RGPD2 RGS12 RGS2 RGS4 RGS7 RHBDF2 RHBDL3 RHOBTB1 RHOBTB2 RHOBTB3 RHOC RHOXF1 RHPN2 RICTOR RILP RIMKLA RIMS1 RIMS2 RIOK1 RMND5B RNASE1 RNASE9 RNASEH2B RNF114 RNF135 RNF144B RNF157 RNF168 RNF213 RNF216 RNF25 RNF38 RNLS RNMT ROBO1 ROBO2 ROR2 RORA RORB RP2 RPH3A RPH3AL RPL10 RPL28 RPN2 RPS19 RPS3 RPS6KA2 RPS6KA3 RPS6KA5 RPTOR RRAGA RRAGD RREB1 RRN3 RSKR RSL24D1 RSPH10B RTKN2 RTN4 RUBCNL RUNX1 RUNX2 RUSF1 RYR3 S100A10 S100A16 S100A8 S1PR1 SACS SAE1 SAFB2 SAMD4A SAMD8 SAMD9L SAMM50 SAP30L SASH1 SAT1 SATB2 SBF1 SBF2 SBK1 SBNO2 SCAMP1 SCAMP5 SCD5 SCMH1 SCN1A SCN1B SCN2A SCN3A SCN4A SCN4B SCN7A SCN8A SCO2 SCP2 SDC1 SDC2 SDCBP SDCCAG8 SDF2L1 SDHA SDK1 SDR42E2 SEC13 SEC14L5 SEC23A SEC61A1 SELENOO SEMA5A SEMA7A SENP5 SERINC3 SERP1 SERPING1 SERTAD1 SERTAD2 SERTAD4 SESN2 SETBP1 SETD1B SETD2 SETD4 SETD5 SEZ6 SEZ6L2 SF3B1 SFMBT2 SFN SFTPD SFXN1 SGK1 SGMS1 SGSH SGSM3 SH3BGRL3 SH3GL2 SH3GLB1 SH3RF3 SH3TC1 SH3YL1 SHANK2 SHANK3 SHC1 SHD SHISA9 SHLD1 SHMT1 SHROOM2 SIGIRR SIN3A SKI SLC10A4 SLC12A2 SLC15A3 SLC16A3 SLC16A9 SLC1A1 SLC1A4 SLC22A15 SLC22A3 SLC22A9 SLC23A2 SLC24A2 SLC25A12 SLC25A13 SLC25A27 SLC25A3 SLC25A36 SLC25A39 SLC25A4 SLC25A40 SLC25A43 SLC26A6 SLC27A4 SLC29A1 SLC2A12 SLC2A4RG SLC2A5 SLC30A8 SLC33A2 SLC35A3 SLC35B4 SLC36A1 SLC38A1 SLC38A5 SLC39A11 SLC3A2 SLC43A3 SLC44A1 SLC44A3 SLC45A1 SLC45A4 SLC4A8 SLC51A SLC6A1 SLC6A17 SLC6A3 SLC6A4 SLC6A8 SLC7A11 SLC7A2 SLC7A5 SLC7A7 SLC8A1 SLC9A6 SLC9A9 SLCO1B3 SLCO4A1 SLIT3 SLITRK5 SLPI SLX4 SMAD1 SMAD3 SMARCA2 SMARCA4 SMARCC2 SMC3 SMCO1 SMCR8 SMG6 SMO SMOC2 SMTN SMURF1 SMYD2 SMYD3 SNAP25 SND1 SNED1 SNRPN SNTG2 SNURF SNX14 SNX17 SNX8 SOAT1 SOBP SOD2 SON SORCS2 SOX13 SOX2 SOX4 SOX5 SOX6 SP110 SPARC SPAST SPDEF SPEN SPG7 SPN SPOCK1 SPON2 SPPL2A SPRY1 SPRYD7 SPTLC3 SPTSSB SPTY2D1 SQOR SQSTM1 SRCAP SRD5A3 SREBF1 SRGAP1 SRGAP3 SRGN SRI SRRM2 SRSF11 SSRP1 SST ST3GAL3 ST8SIA1 ST8SIA2 ST8SIA5 STAC2 STAMBPL1 STAT3 STAT4 STAU2 STIP1 STK10 STK17A STK17B STK25 STN1 STOM STON2 STRADA STRBP STS STUB1 STX1A STX8 STXBP1 STXBP5 STXBP5L STXBP6 STYXL1 SUCLA2 SULT4A1 SUV39H1 SV2A SV2B SVOP SWAP70 SYCE3 SYN1 SYN2 SYNE1 SYNGAP1 SYNRG SYT11 SYT12 SYT17 SYT2 SYT3 SYTL3 TACC1 TACR1 TADA1 TADA2A TAF1C TAF4 TAF6 TAF6L TAGLN2 TAGLN3 TANC2 TAOK1 TAOK2 TAP1 TARBP1 TAS2R1 TATDN2 TBC1D1 TBC1D14 TBC1D16 TBC1D22A TBC1D31 TBC1D7 TBCK TBL1XR1 TBL2 TBR1 TBX6 TCEA3 TCEAL3 TCEAL7 TCEAL9 TCF12 TCF20 TCF25 TCF4 TCF7L2 TECTA TEKT3 TENT4B TENT5A TESC TESPA1 TET2 TEX101 TEX29 TFAP4 TFRC TGFB2 TGFBR3 TGFBRAP1 TGIF1 TGM1 TGM2 TH THADA THAP2 THBS1 THRA THSD4 TIMM17A TIMP1 TIMP2 TJP1 TLCD3B TLE1 TLK1 TLK2 TLN1 TM4SF1 TM4SF19 TM7SF2 TMBIM1 TMED10 TMED5 TMED9 TMEM132B TMEM132C TMEM132D TMEM150B TMEM163 TMEM167B TMEM169 TMEM175 TMEM176A TMEM177 TMEM200A TMEM219 TMEM26 TMEM263 TMEM270 TMEM39B TMEM47 TMEM98 TMLHE TMOD3 TMTC4 TMX4 TNFRSF10B TNFRSF10D TNFRSF11B TNFRSF1A TNFSF13B TNIP1 TNIP2 TNIP3 TNKS TNNT2 TNPO1 TNPO3 TNRC18 TNRC6B TNXB TOLLIP TOM1L2 TOMM20 TOP2B TOP3A TOPBP1 TOR1A TOR1AIP2 TOR1B TOX2 TPD52L2 TPH2 TPP2 TPRG1 TPTE2 TRABD TRAF3IP2 TRAF7 TRAPPC9 TREH TRHDE TRIM21 TRIM22 TRIM25 TRIM3 TRIM37 TRIM4 TRIM50 TRIM56 TRIM71 TRIO TRIP12 TRMT9B TRPC1 TRPM1 TRPM3 TRPM5 TRPM8 TRPS1 TRPV4 TRRAP TSC2 TSLIG3B TSLIG3C TSNARE1 TSPAN16 TSPAN17 TSPAN4 TSPAN7 TSPO TTC19 TTC23 TTC33 TTC7B TTLL3 TTLL5 TTLL7 TTLL8 TTN TUBA1A TUBA4A TUBB2B TUBB6 TUBG1 TUBG2 TUBGCP5 TUBGCP6 TULP4 TXLNA TXNDC9 TXNL4B TXNRD1 TYMP TYROBP TYSND1 UACA UBAC2 UBAP1L UBE2H UBE2L6 UBE3A UBE3C UBL7 UBLCP1 UBN1 UBN2 UBR4 UBR5 UBTD1 UBXN7 UCHL5 UGDH UIMC1 UNC13A UNC79 UNC80 UNG UPF3B UQCRC1 UQCRC2 UQCRH USH2A USP15 USP32 USP33 USP39 USP42 USP45 USP7 USP9X USP9Y UST UTP6 UTRN UVRAG VAC14 VAMP1 VAMP5 VAMP8 VASH1 VASP VAV2 VCAN VDAC3 VDR VGF VGLL4 VIL1 VIM VIP VPS11 VPS13B VPS16 VPS36 VPS37D VSIG4 VSNL1 VTN VWA3A VWC2 WAC WAS WBP1L WDFY3 WDFY4 WDR1 WDR27 WDR53 WDR54 WDR72 WDR90 WEE1 WIZ WLS WNT2 WNT3 WSCD1 WWC3 WWOX WWTR1 XIRP1 XK XPC XPO1 XYLT1 YAP1 YBX3 YEATS2 YEATS4 YIPF6 YPEL2 YPEL3 YTHDC2 ZBBX ZBTB10 ZBTB16 ZBTB20 ZBTB24 ZC3H11A ZC3H4 ZC3HAV1 ZDHHC19 ZEB1 ZFAND6 ZFHX3 ZFP36 ZFP36L1 ZFP57 ZFPM1 ZFPM2 ZFR ZFYVE26 ZFYVE28 ZG16 ZMYM1 ZNF19 ZNF217 ZNF25 ZNF292 ZNF318 ZNF365 ZNF385B ZNF395 ZNF407 ZNF420 ZNF423 ZNF462 ZNF516 ZNF548 ZNF558 ZNF559 ZNF579 ZNF583 ZNF628 ZNF718 ZNF774 ZNF804A ZNF804B ZNF827 ZNF862 ZNHIT3 ZWILCH ZYG11A

Column: 12915_2025_2224_MOESM6_ESM.xlsx-Sheet1-Sheet1_The_source_list_of_zebrafish_Npas4b_targets_from_human_NPAS4_targets_in_CHEA3_database
Genes (759): ABCC8 ABCG4 ABLIM2 ACAP3 ACD ACP7 ACTA1 ACTL6B ADAM11 ADAMTS1 ADARB2 ADCY1 ADCYAP1 ADD2 ADGRB1 ADGRB2 ADGRL1 ADM AFF2 AHNAK AJM1 AKAIN1 AKAP12 ALDH1A2 ALS2 AMPH ANK1 ANKRD24 ANKRD33B ANKS6 ANO3 AP2A2 AP3B2 APBA1 APBB1 APLP1 APOLD1 ARFGEF3 ARL4D ARMCX4 ARNT2 ARPP21 ARVCF ASIC3 ATF3 ATP1A3 ATP2B3 ATP2B4 ATP6V0A1 ATP8A2 ATP9A AURKB B4GALNT1 BAIAP3 BARHL1 BARHL2 BCAS2 BCL11B BDNF BEGAIN BEX1 BEX2 BEX4 BHLHA9 BHLHE40 BMP2 BMPER BRICD5 BRSK2 BSN BTG2 CA10 CA4 CACNA1A CACNA1B CACNA1C CACNA1G CACNA1H CACNA2D3 CACNG2 CACNG3 CADPS CADPS2 CALB2 CALM1 CALY CAMK1G CAMK2A CAMK2B CAMK2G CAMK2N1 CAMK4 CARMIL3 CARTPT CASR CBLN1 CBLN3 CBLN4 CCDC175 CCDC177 CCK CCL2 CCND2 CD99 CDH13 CDH18 CDH19 CDH22 CDH4 CDH7 CDK5R2 CDKN1A CDS2 CELF3 CELF5 CELSR1 CELSR3 CERS5 CHD5 CHD6 CHD7 CHGB CHRM1 CHRNB2 CIART CITED2 CLDN11 CLIP3 CLSTN3 CLVS1 CLVS2 CNNM1 CNTN1 CNTN4 CNTNAP1 COCH COL1A1 COL4A2 COL5A1 COL6A1 COLEC11 CPAMD8 CPE CPLX2 CPLX3 CPNE5 CPNE9 CRH CRHBP CRHR1 CRTAM CRYBA2 CRYGA CSRNP1 CSTB CX3CL1 CXCL10 CXCL14 CXXC1 CYP26B1 DAGLA DCLK1 DDIT4 DDIT4L DDN DHDDS DIO2 DISP2 DLEC1 DLG4 DLGAP1 DLGAP2 DLGAP3 DLK1 DNAJB1 DNAJC6 DNM1 DOCK3 DPP6 DPYSL2 DRD2 DUSP12 DUSP14 DUSP4 DUSP5 DUSP6 DUSP8 DYNC1I1 EDNRB EGR1 EGR2 EGR3 EGR4 ELAVL3 ELL2 EME2 EN2 ENAM ENC1 ENPP2 ENPP5 ENTPD3 ENTREP2 EPAS1 ERAS ERC2 ERLN ERO1B ERVV-1 ETV1 ETV5 F10 FAIM2 FAM107A FAM131A FAM131C FAM135B FAM163B FAM167A FAM241B FANCA FAP FBXL16 FEV FEZF2 FGF14 FGF17 FGF20 FGF3 FGF9 FLRT2 FOS FOSB FOSL2 FOXD4L1 FRMPD4 FRZB FST FSTL5 FZD9 G6PC2 GABRB3 GABRD GAD1 GAD2 GADD45A GADD45B GADD45G GALNT9 GAP43 GC GCG GCH1 GDF15 GEM GFAP GFY GJA1 GLCE GNAO1 GNAS GNB3 GNG4 GPATCH8 GPR119 GPR137C GPR158 GPR162 GPR19 GPR3 GPR6 GPR83 GPR88 GPRIN1 GPX3 GRIA2 GRIA3 GRIK2 GRIK3 GRIK5 GRIN1 GRIN2B GRIN2C GRIPAP1 GRM4 GRM6 GSG1L HECA HECTD4 HHAT HOMER1 HOOK2 HPCAL4 HRH3 HS3ST2 HS6ST3 HSPA1A HSPA1B HSPA8 HSPB1 ICA1L ID1 ID2 ID3 ID4 IDS IER2 IER3 IER5 IFNA8 IGDCC3 IGF2 IGFBP2 IGFBP4 IGFBP5 IGFBP6 IGSF21 INF2 INHBA INSM1 IQSEC3 IRGQ IRS2 ISL1 ITPKA JAKMIP1 JPH4 JUN JUNB KALRN KCNA1 KCNA5 KCNAB3 KCNB1 KCNB2 KCNC1 KCND2 KCNF1 KCNH1 KCNH3 KCNH4 KCNIP3 KCNJ4 KCNJ6 KCNK1 KCNK16 KCNK3 KCNK4 KCNK9 KCNMA1 KCNQ2 KCNT1 KCTD6 KDM4C KIAA0513 KIAA1549L KIF1A KIF26B KIT KLC2 KLF10 KLF2 KLF4 KLF6 KNDC1 KSR2 L1CAM LAMP5 LGALSL LHFPL3 LHFPL4 LINGO1 LMTK3 LONRF2 LOXL2 LOXL4 LPAR1 LPL LRIG1 LRRTM1 LRTM2 MAB21L1 MADD MAFF MAGI2 MAP1A MAP3K12 MAP7D2 MAPK4 MAPK8IP3 MAPRE3 MAST1 MATCAP1 MATN2 MBOAT4 MCAM MCF2L MEF2C MEGF11 MEIS2 MICAL2 MMP24 MN1 MORN1 MPPED1 MRTFA MTCL2 MTMR7 MTUS2 MYL9 MYO3A MYT1 MYT1L NAP1L3 NAP1L5 NCALD NCOA3 NDRG3 NECAB2 NEFH NEFM NEURL1 NEUROD1 NEUROD2 NFASC NFIL3 NGEF NKRF NKX2-2 NMNAT2 NNAT NOL3 NOL4 NPAS2 NPIPA1 NPPC NPTX1 NPTX2 NPTXR NPY NR0B1 NR1D1 NR4A1 NR4A2 NR4A3 NREP NRN1 NRSN2 NRXN2 NRXN3 NTRK2 OLFM1 OLFM2 OPRM1 OR1F1 OR2L3 OSER1 OSGEP OTX2 P4HTM PACSIN1 PAK3 PAK5 PAM PAMR1 PAPSS2 PARM1 PAX6 PAXIP1 PBOV1 PCBP3 PCDH17 PCDH7 PCDH8 PCDHA13 PCDHA2 PCDHA5 PCDHA8 PCDHA9 PCDHAC2 PCDHGC4 PCDHGC5 PCLO PCNX2 PCSK1 PCSK1N PCSK2 PDE10A PDE2A PDK3 PDK4 PDYN PDZD7 PENK PER3 PGAP3 PHF24 PHLDA1 PI4KA PKIB PKN1 PLCXD3 PLK2 PLK5 PLPPR3 PLXNA1 PLXND1 PMEPA1 PNMA2 PNMA3 PNMA8B POLB POLR2D PPEF2 PPFIA4 PPIP5K1 PPP1R15A PPP1R1B PPP1R3C PPP2R2C PPP2R5B PRKCB PRMT8 PRR35 PRR36 PRRT2 PRSS23 PSD PTGS2 PTH2 PTP4A3 PTPN5 PTPRN PTPRN2 PTPRR PTPRT PXDN QPCT QSOX2 RAB37 RAB3A RAB3B RAB3C RAB3IP RAP1GAP RASD1 RASD2 RASGEF1C RASGRF1 RASGRP1 RASGRP2 RASL11B RBFOX3 RBM4B RCAN2 RELN RFX6 RGPD6 RGS11 RGS12 RGS16 RGS2 RGS4 RGS7 RGS9BP RHBG RIMBP2 RIMS1 RIMS2 RIN1 RIT2 RND3 RNF112 RPAP2 RPH3A RPRM RTL5 RUNDC3A SALL2 SAMD14 SCAMP5 SCG2 SCG3 SCG5 SCGN SCN2A SCN3B SCN4B SEMA7A SERPINB8 SERPINE1 SEZ6 SEZ6L2 SFI1 SGCZ SGK1 SGSM1 SH3GL2 SHANK2 SHF SHISA8 SIK1 SIPA1L3 SLC12A5 SLC22A17 SLC24A4 SLC2A1 SLC30A8 SLC35F3 SLC35F4 SLC6A17 SLC6A2 SLC6A7 SLC7A14 SLC7A2 SLC7A8 SLC8A2 SLIT1 SMIM29 SMPD3 SNTG1 SOCS2 SORCS3 SOX11 SPRY2 SPTBN4 SRCIN1 SRGAP2B SRGAP2C SRRM3 SRRM4 SST SSTR2 SSTR4 ST18 ST8SIA3 STAC2 STMN2 STRC STX1A STX1B STXBP1 STXBP5L SULT4A1 SV2A SVOP SYN1 SYNGR3 SYNGR4 SYP SYT12 SYT14 SYT2 SYT4 SYT5 SYT7 SYT9 TAC1 TAGLN TAS2R4 TCEAL5 TCEAL7 TERF2IP TFAP2E THBS1 THSD7B TIAM1 TINAGL1 TLX3 TM4SF4 TMC2 TMEM120B TMEM121B TMEM130 TMEM132D TMEM132E TMEM145 TMEM151A TMEM163 TMEM178B TMEM179 TMEM236 TMEM266 TMEM59L TMEM63C TMOD1 TNC TNFRSF21 TNFRSF25 TRAF3 TRANK1 TRIB1 TRIM11 TRIM3 TRIM46 TRIM67 TRIM9 TRPM2 TSPAN2 TSPAN7 TSPYL2 TSPYL4 TTBK1 TTC21A TTR TUBB2A TUBB4A TUNAR TUSC3 TXNIP UBAP1L UCN3 ULBP1 UNC13A UNC5A UNC79 UNC80 UNCX USH1C USP11 USP17L24 USP17L25 USP17L26 USP17L8 VAMP2 VAT1L VAX2 VGF VPS53 VSIG2 VSTM2A VSX1 VWA5B2 WFS1 WNT4 WSCD1 WSCD2 XKR7 YJEFN3 YPEL4 ZBTB16 ZDBF2 ZDHHC11B ZFP36 ZFYVE28 ZIC1 ZIC2 ZIC3 ZIC4 ZIC5 ZNF157 ZNF30 ZNF304 ZNF331 ZNF483 ZNF521 ZNF549 ZNF653 ZP2

Column: 12915_2025_2224_MOESM6_ESM.xlsx-Sheet1-Unnamed_1
Genes (763): ABCC8 ABCG4 ABLIM2 ACAP3 ACD ACP7 ACTA1 ACTL6B ADAM11 ADAMTS1 ADARB2 ADCY1 ADCYAP1 ADD2 ADGRB1 ADGRB2 ADGRL1 ADM AFF2 AHNAK AJM1 AKAIN1 AKAP12 ALDH1A2 ALS2 AMPH ANK1 ANKRD24 ANKRD33B ANKS6 ANO3 AP2A2 AP3B2 APBA1 APBB1 APLP1 APOLD1 ARFGEF3 ARL4D ARMCX4 ARNT2 ARPP21 ARVCF ASIC3 ATF3 ATP1A3 ATP2B3 ATP2B4 ATP6V0A1 ATP8A2 ATP9A AURKB B4GALNT1 BAIAP3 BARHL1 BARHL2 BCAS2 BCL11B BDNF BEGAIN BEX1 BEX2 BEX4 BHLHA9 BHLHE40 BMP2 BMPER BRICD5 BRSK2 BSN BTG2 CA10 CA4 CACNA1A CACNA1B CACNA1C CACNA1G CACNA1H CACNA2D3 CACNG2 CACNG3 CADPS CADPS2 CALB2 CALM1 CALY CAMK1G CAMK2A CAMK2B CAMK2G CAMK2N1 CAMK4 CARMIL3 CARTPT CASR CBLN1 CBLN3 CBLN4 CCDC175 CCDC177 CCK CCL2 CCND2 CD99 CDH13 CDH18 CDH19 CDH22 CDH4 CDH7 CDK5R2 CDKN1A CDS2 CELF3 CELF5 CELSR1 CELSR3 CERS5 CHD5 CHD6 CHD7 CHGB CHRM1 CHRNB2 CIART CITED2 CLDN11 CLIP3 CLSTN3 CLVS1 CLVS2 CNNM1 CNTN1 CNTN4 CNTNAP1 COCH COL1A1 COL4A2 COL5A1 COL6A1 COLEC11 CPAMD8 CPE CPLX2 CPLX3 CPNE5 CPNE9 CRH CRHBP CRHR1 CRTAM CRYBA2 CRYGA CSRNP1 CSTB CX3CL1 CXCL10 CXCL14 CXXC1 CYP26B1 DAGLA DCLK1 DDIT4 DDIT4L DDN DHDDS DIO2 DISP2 DLEC1 DLG4 DLGAP1 DLGAP2 DLGAP3 DLK1 DNAJB1 DNAJC6 DNM1 DOCK3 DPP6 DPYSL2 DRD2 DUSP12 DUSP14 DUSP4 DUSP5 DUSP6 DUSP8 DYNC1I1 EDNRB EGR1 EGR2 EGR3 EGR4 ELAVL3 ELL2 EME2 EN2 ENAM ENC1 ENPP2 ENPP5 ENTPD3 ENTREP2 EPAS1 ERAS ERC2 ERLN ERO1B ERVV-1 ETV1 ETV5 F10 FAIM2 FAM107A FAM131A FAM131C FAM135B FAM163B FAM167A FAM241B FANCA FAP FBXL16 FEV FEZF2 FGF14 FGF17 FGF20 FGF3 FGF9 FLRT2 FOS FOSB FOSL2 FOXD4L1 FRMPD4 FRZB FST FSTL5 FZD9 G6PC2 GABRB3 GABRD GAD1 GAD2 GADD45A GADD45B GADD45G GALNT13 GALNT9 GAP43 GC GCG GCH1 GDF15 GEM GFAP GFY GJA1 GLCE GNAO1 GNAS GNB3 GNG4 GPATCH8 GPR119 GPR137C GPR158 GPR162 GPR19 GPR3 GPR6 GPR83 GPR88 GPRIN1 GPX3 GRIA2 GRIA3 GRIK2 GRIK3 GRIK5 GRIN1 GRIN2B GRIN2C GRIPAP1 GRM4 GRM6 GSG1L HECA HECTD4 HHAT HOMER1 HOOK2 HPCAL4 HRH3 HS3ST2 HS6ST3 HSPA1A HSPA1B HSPA8 HSPB1 HYDIN ICA1L ID1 ID2 ID3 ID4 IDS IER2 IER3 IER5 IFNA8 IGDCC3 IGF2 IGFBP2 IGFBP4 IGFBP5 IGFBP6 IGSF21 INF2 INHBA INSM1 IQSEC3 IRGQ IRS2 ISL1 ITPKA JAKMIP1 JPH4 JUN JUNB KALRN KCNA1 KCNA5 KCNAB3 KCNB1 KCNB2 KCNC1 KCND2 KCNF1 KCNH1 KCNH3 KCNH4 KCNIP3 KCNJ4 KCNJ6 KCNK1 KCNK16 KCNK3 KCNK4 KCNK9 KCNMA1 KCNQ2 KCNT1 KCTD6 KDM4C KIAA0513 KIAA1549L KIF1A KIF26B KIT KLC2 KLF10 KLF2 KLF4 KLF6 KNDC1 KSR2 L1CAM LAMP5 LGALSL LHFPL3 LHFPL4 LINGO1 LMTK3 LONRF2 LOXL2 LOXL4 LPAR1 LPL LRIG1 LRRTM1 LRTM2 MAB21L1 MADD MAFF MAGI2 MAP1A MAP3K12 MAP7D2 MAPK4 MAPK8IP3 MAPRE3 MAST1 MATCAP1 MATN2 MBOAT4 MCAM MCF2L MEF2C MEGF11 MEIS2 MICAL2 MMP24 MN1 MORN1 MPPED1 MRTFA MTCL2 MTMR7 MTUS2 MYL9 MYO3A MYT1 MYT1L NAP1L3 NAP1L5 NCALD NCOA3 NDRG3 NECAB2 NEFH NEFM NEURL1 NEUROD1 NEUROD2 NFASC NFIL3 NGEF NKRF NKX2-2 NMNAT2 NNAT NOL3 NOL4 NPAS2 NPIPA1 NPPC NPTX1 NPTX2 NPTXR NPY NR0B1 NR1D1 NR4A1 NR4A2 NR4A3 NREP NRN1 NRSN2 NRXN2 NRXN3 NTRK2 OLFM1 OLFM2 OPRM1 OR1F1 OR2L3 OSER1 OSGEP OTX2 P4HTM PACSIN1 PAK3 PAK5 PAK6 PAM PAMR1 PAPSS2 PARM1 PAX6 PAXIP1 PBOV1 PCBP3 PCDH17 PCDH7 PCDH8 PCDHA13 PCDHA2 PCDHA5 PCDHA8 PCDHA9 PCDHAC2 PCDHGC4 PCDHGC5 PCLO PCNX2 PCSK1 PCSK1N PCSK2 PDE10A PDE2A PDK3 PDK4 PDYN PDZD7 PENK PER3 PGAP3 PHF24 PHLDA1 PI4KA PKIB PKN1 PLCXD3 PLK2 PLK5 PLPPR3 PLXNA1 PLXND1 PMEPA1 PNMA2 PNMA3 PNMA8B POLB POLR2D PPEF2 PPFIA4 PPIP5K1 PPP1R15A PPP1R1B PPP1R3C PPP2R2C PPP2R5B PRKCB PRMT8 PRR35 PRR36 PRRT2 PRSS23 PSD PTGS2 PTH2 PTP4A3 PTPN5 PTPRN PTPRN2 PTPRR PTPRT PXDN QPCT QSOX2 RAB37 RAB3A RAB3B RAB3C RAB3IP RAP1GAP RASD1 RASD2 RASGEF1C RASGRF1 RASGRP1 RASGRP2 RASL11B RBFOX3 RBM4B RCAN2 RELN RFX6 RGPD6 RGS11 RGS12 RGS16 RGS2 RGS4 RGS7 RGS9BP RHBG RIMBP2 RIMS1 RIMS2 RIN1 RIT2 RND3 RNF112 RPAP2 RPH3A RPRM RTL5 RUNDC3A SALL2 SAMD14 SCAMP5 SCG2 SCG3 SCG5 SCGN SCN2A SCN3B SCN4B SEMA7A SERPINB8 SERPINE1 SEZ6 SEZ6L2 SFI1 SGCZ SGK1 SGSM1 SH3GL2 SHANK2 SHF SHISA8 SIK1 SIPA1L3 SLC12A5 SLC22A17 SLC24A4 SLC2A1 SLC30A8 SLC35F3 SLC35F4 SLC6A17 SLC6A2 SLC6A7 SLC7A14 SLC7A2 SLC7A8 SLC8A2 SLIT1 SMIM29 SMPD3 SNTG1 SOCS2 SORCS3 SOX11 SPRY2 SPTBN4 SRCIN1 SRGAP2B SRGAP2C SRRM3 SRRM4 SST SSTR2 SSTR4 ST18 ST8SIA3 STAC2 STMN2 STRC STX1A STX1B STXBP1 STXBP5L SULT4A1 SV2A SVOP SYN1 SYNGR3 SYNGR4 SYP SYT12 SYT14 SYT2 SYT4 SYT5 SYT7 SYT9 TAC1 TAGLN TAS2R4 TCEAL5 TCEAL6 TCEAL7 TERF2IP TFAP2E THBS1 THSD7B TIAM1 TINAGL1 TLX3 TM4SF4 TMC2 TMEM120B TMEM121B TMEM130 TMEM132D TMEM132E TMEM145 TMEM151A TMEM163 TMEM178B TMEM179 TMEM236 TMEM266 TMEM59L TMEM63C TMOD1 TNC TNFRSF21 TNFRSF25 TRAF3 TRANK1 TRIB1 TRIM11 TRIM3 TRIM46 TRIM67 TRIM9 TRPM2 TSPAN2 TSPAN7 TSPYL2 TSPYL4 TTBK1 TTC21A TTR TUBB2A TUBB4A TUNAR TUSC3 TXNIP UBAP1L UCN3 ULBP1 UNC13A UNC5A UNC79 UNC80 UNCX USH1C USP11 USP17L24 USP17L25 USP17L26 USP17L8 VAMP2 VAT1L VAX2 VGF VPS53 VSIG2 VSTM2A VSX1 VWA5B2 WFS1 WNT4 WSCD1 WSCD2 XKR7 YJEFN3 YPEL4 ZBTB16 ZDBF2 ZDHHC11B ZFP36 ZFYVE28 ZIC1 ZIC2 ZIC3 ZIC4 ZIC5 ZNF157 ZNF30 ZNF304 ZNF331 ZNF483 ZNF521 ZNF549 ZNF653 ZP2
